Source: Rummagene, which extracts columns of genes from supplementary tables. Genes are given as human symbols even where the study used another organism, and not in the table's order.

Genes (128): ESRP2, YBX2, MBNL1, TIAL1, SRSF1, PUM2, A1CF, U2AF2, PCBP3, RBFOX1, KHDRBS2, PABPN1, SNRPB2, ESRP1, CNOT4, MBNL2, RBM8A, IGF2BP3, RBM38, ELAVL2, RBMS3, PCBP1, HNRNPA1L2, SFPQ, RBM47, SRSF12, RALY, CELF5, PPRC1, SRSF4, SART3, ELAVL3, RBM42, HNRNPR, SF3B4, RBMX, ACO1, SYNCRIP, MSI2, PCBP4, IGF2BP1, HNRNPH1, MSI1, HNRNPA3, RBM4B, PSPC1, RBMY1E, PABPN1L, RBM45, PUM1, RBMY1B, SNRNP70, RBFOX2, RBM3, EIF2S1, RBMXL3, PTBP3, ZNF638, RBMY1A1, LIN28B, FUS, PABPC4, RBMXL1, HNRNPF, SRSF9, RBMY1J, YBX1, ELAVL4, ENOX1, RBM4, RBMY1D, RBMXL2, CELF6, SAMD4B, DAZAP1, PABPC5, PABPC3, FXR1, SAMD4A, HNRNPA1, CPEB4, EIF4B, RBM46, RBMY1F, ENOX2, SRSF5, RBFOX3, HNRNPA2B1, PTBP2, NONO, CIRBP, RBM41, CELF4, KHDRBS1, FXR2, RBMS2, HNRNPL, CPEB2, RBM6, YTHDC1, SNRPA, IGF2BP2, HNRNPH2, CELF3, HNRNPCL1, HNRNPDL, CPEB3, TAF15, MATR3, ELAVL1, RBMS1, PABPC1L, HNRNPAB, HNRNPC, YBX3, SRSF3, RBM24, KHDRBS3, SRSF6, PTBP1, PABPC1, LIN28A, PCBP2, MBNL3, TIA1, ZC3H10, FMR1, RBM5
Column: NIHMS948033-supplement-4.xlsx-miRNAseed_xl2_S4_forpaper_csv-Unnamed_7

Genes (131): CELF4, RBMS1, RBM24, ACO1, ENOX1, RBMXL3, SART3, SRSF4, CPEB2, RBM4, RBMY1E, HNRNPA3, PCBP1, CELF5, CELF3, PUM2, SRSF1, SRSF10, PSPC1, ESRP2, ENOX2, RBM6, RBM3, PABPC1, U2AF2, RBM47, MBNL2, RBMXL1, RALY, PTBP2, PUM1, PABPN1L, PTBP3, RBMY1D, HNRNPC, KHDRBS3, HNRNPR, RBFOX1, RBMX, TIA1, SRSF9, IGF2BP3, CPEB4, RBFOX3, MSI1, RBMXL2, TIAL1, CELF6, LIN28A, RBM38, HNRNPA1L2, PCBP2, HNRNPCL1, RBMS2, ZC3H10, SRSF3, RBM14, KHDRBS1, FMR1, HNRNPLL, SNRNP70, MBNL1, IGF2BP1, KHDRBS2, FXR2, PTBP1, PABPC4, YBX3, MATR3, FUS, ELAVL1, PABPN1, HNRNPK, FXR1, SYNCRIP, PCBP4, SFPQ, CIRBP, SRSF5, TUT1, SRSF6, CPEB3, ELAVL3, RBFOX2, SNRPB2, YBX1, HNRNPAB, HNRNPL, DAZAP1, RBM42, HNRNPH2, YTHDC1, HNRNPA2B1, RBM4B, RBMS3, CNOT4, ELAVL4, PCBP3, RBM45, ELAVL2, SAMD4A, MBNL3, SNRPA, HNRNPDL, RBM46, LIN28B, EIF2S1, ZNF638, PABPC3, RBMY1J, RBMY1F, RBM5, PPRC1, YBX2, ESRP1, HNRNPF, RBM41, SRSF12, IGF2BP2, HNRNPA1, SAMD4B, SF3B4, EIF4B, A1CF, NONO, MSI2, PABPC1L, RBMY1A1, HNRNPH1, PABPC5, RBMY1B
Column: NIHMS948033-supplement-4.xlsx-miRNAseed_xl2_S4_forpaper_csv-Unnamed_9

Genes (124): HNRNPH1, CNOT4, RBM4, PCBP2, SRSF9, ELAVL1, RBMXL1, PABPC4, QKI, ANKRD17, SF3B4, RBMY1A1, YBX1, RBM5, HNRNPA1L2, ZNF638, PCBP4, EIF2S1, SRSF5, SRSF12, KHDRBS2, ENOX1, PABPN1, RBMS3, RBMY1D, MBNL2, SYNCRIP, PTBP3, RBM3, IGF2BP3, IGF2BP1, PABPC1, FUS, ENOX2, LIN28B, RBFOX2, TIAL1, MBNL1, HNRNPDL, RBM28, PUM1, PABPC3, RBM47, SART3, RBMY1F, CELF6, RBMY1E, IGF2BP2, RBMXL2, SNRPB2, RBM46, HNRNPA1, ESRP2, FXR1, ZC3H10, YBX2, A1CF, SRSF1, KHDRBS3, MSI1, TIA1, PCBP1, RBMY1B, RBMX, HNRNPA3, SRSF4, HNRNPF, PPRC1, G3BP2, HNRNPLL, CIRBP, TUT1, MATR3, PUM2, EIF4B, RBM38, SNRNP70, ACO1, HNRNPA2B1, NONO, PSPC1, KHDRBS1, RBM24, YBX3, PABPC5, SRSF3, FMR1, ELAVL2, RBM8A, TAF15, U2AF2, CPEB4, HNRNPR, RBMS1, PTBP1, PCBP3, SFPQ, CELF5, SNRPA, CPEB2, CELF3, PTBP2, ANKHD1, ELAVL3, SAMD4A, RBM6, FXR2, DAZAP1, SRSF10, HNRNPAB, CELF4, RBMY1J, RBM45, MBNL3, RBM41, HNRNPH2, SAMD4B, RBFOX1, ELAVL4, HNRNPL, SRSF6, RBM4B, MSI2, LIN28A
Column: NIHMS948033-supplement-3.xlsx-ks5_RBP_new_median_CISBP_txt-Supplementary_Table_1_A_summary_of_DEMETER-ceRBP_analysis

Genes (121): PTBP3, MBNL2, RBMS3, RBMY1J, RBM8A, SFPQ, ELAVL1, RBM28, MATR3, HNRNPA1, ENOX2, SNRPB2, RBMXL2, SRSF4, RBMY1D, RBMX, HNRNPL, SNRNP70, MSI1, KHDRBS2, RBM5, RBFOX1, RBM45, SAMD4B, PABPC4, RBFOX2, SRSF1, ZNF638, MBNL3, HNRNPA2B1, ZC3H10, IGF2BP3, SAMD4A, RBM41, CELF6, SRSF9, HNRNPAB, CPEB2, PCBP2, EIF4B, RBMY1F, PTBP2, ACO1, HNRNPR, ELAVL2, FXR2, CELF3, HNRNPF, RBM3, HNRNPDL, MBNL1, LIN28B, PUM1, TIA1, IGF2BP1, TIAL1, PABPN1, PABPC3, HNRNPA1L2, ELAVL3, CELF5, ESRP2, RBM4, PCBP1, ENOX1, PABPC1, RBM46, PABPC5, SRSF5, PSPC1, YBX2, TAF15, SART3, PUM2, HNRNPA3, FXR1, ELAVL4, FUS, YBX1, RBMY1A1, ANKRD17, PPRC1, HNRNPH1, CELF4, SRSF12, RBMXL1, KHDRBS3, HNRNPH2, EIF2S1, CIRBP, CNOT4, KHDRBS1, RBM47, MSI2, NONO, SF3B4, SRSF6, PCBP4, CPEB4, YBX3, RBMY1E, ANKHD1, RBMY1B, SYNCRIP, SNRPA, RBM38, IGF2BP2, SRSF3, G3BP2, RBMS1, PTBP1, QKI, RBM6, A1CF, LIN28A, FMR1, U2AF2, RBM4B, PCBP3, DAZAP1, RBM24
Column: NIHMS948033-supplement-3.xlsx-ks5_RBP_new_median_CISBP_txt-Unnamed_1

Paper: PMC5934319
